Paper: PMC10719305
Source: Rummagene, which extracts columns of genes from supplementary tables. Genes are given as human symbols even where the study used another organism, and not in the table's order.

Column: 41598_2023_Article_47377.nxml--Gene
Caption: effects on the survival time are given in Table 3. The result showed that **4**  Bioinformatics and biological information of selected DMGs related to survival in colorectal cancer patientsCLDN3Predicted locationProtein classCell line specificityPathwayFunctionCancerReferenceNFATC1AXIN2SEMA7AUCKL1ANKMY1PathwaysTLE4EGR2SLTMPLCD3MAPTFOXF2TNFSF9
Genes (13): SEMA7A, SLTM, TLE4, PLCD3, CLDN3, MAPT, FOXF2, ANKMY1, EGR2, NFATC1, TNFSF9, AXIN2, UCKL1

Column: 41598_2023_Article_47377.nxml--Gene_1
Genes (30): TCHH, NKX2-3, CLDN3, AXIN2, LRTM1, CALB1, PLCD3, MTNR1B, CROCC, NMNAT2, PHACTR3, ZFAT, DDX46, KRTAP13-4, SYDE1, OPCML, TNFSF9, RNASE3, OR5M1, SLC25A24, MAP1LC3A, FOXP2, MECOM, MAPT, ZFP42, C1QTNF7, SIX6, BCKDK, NPAS2, NT5M

Column: 41598_2023_Article_47377.nxml--Gene_2
Genes (33): C14orf39, STK32B, GIPR, GMPS, OLFM3, ADCY10, PDF, CCR5, KIRREL2, SEMA7A, GNG2, UCKL1, SLTM, KCNK10, KRTAP20-1, GPM6A, TLE4, KCNQ3, AMOTL1, OC90, TFAP2C, COL4A3, CNDP2, NFATC1, LHFPL2, PFKP, STAU2, FOXF2, NOC4L, EGR2, C1D, SOST, IL1A

Column: 41598_2023_47377_MOESM1_ESM.xlsx-Hyper-DMG-Pasted
Caption: Supplementary Information
Genes (586): TMEM229A, SLIT2, ANKRD33, CDK14, HOXA1, FAH, SIPA1L1, HOXA2, SLC35D3, CUX2, MDFI, PREX1, NKX2-3, SLC7A1, TBXAS1, MITF, KRT2, ANO8, PTGDR, CYLC2, KCNV1, ALDH1B1, FOXB2, FLI1, SMAD2, CHRM2, ELOVL2, FGD3, TAS2R40, MOB3A, RALYL, SUMF1, DEFB125, KSR2, VAX2, MKLN1, SALL1, ZFHX4, PIP, ASIC2, QKI, COL4A2, PTPN7, ARHGAP25, COX6A2, HRH1, COL15A1, NHSL1, ASTN1, RPP14, SLC41A2, PFKP, CST2, AK5, GDNF, HOXC9, ARHGAP44, KLK9, STEAP2, CHRM4, SMCO2, SLC32A1, KCNJ3, LRRC7, GPR157, THNSL2, FOXA1, INPP5A, RNF135, SYBU, DLX1, GABBR2, TMEM200B, STXBP6, FCN1, NEDD4L, FZD1, IQCJ-SCHIP1, TBX5, ELAVL2, GIPR, FGFR1, C1QTNF9, MRC2, KCNK10, GRM3, ATP2A1, IL1RN, SOX11, TMEFF2, CTNNA2, FKBP6, PGD, MKX, VAV2, HAPLN4, ANKRD33B, TMEM59L, PCDH20, PRDM12, EBF2, APBB1IP, KCND3, SGCE, SLC7A11, DPP10, ITPR1, SIX3, PTHLH, PFKFB3, IDE, RMI2, ADD2, NOL4, SIX2, MEST, PIP5K1A, CDH2, APLP1, ICOSLG, HMX2, BTN3A2, TBCEL, RPL39L, ZDHHC13, PCDH7, MAP9, CADM1, TBX20, SHISA9, DGKI, DNPEP, HOXD11, MSH2, SDR42E1, KRT3, PNMA2, RPH3A, RPRM, WNT5A, CD207, SETBP1, IGFBP6, SLC38A7, ZNF92, ELN, NMS, GNGT1, FOXI2, FGF9, RBFOX1, CDCP1, ADORA2B, SESN1, PRKG1, GALNT18, CDH13, SLC35F4, PRKAR1B, TFPI2, GRIN2A, NMNAT2, EPDR1, EPHA7, PIF1, DCBLD1, BMP6, SPDYA, ZNF461, HUS1B, POPDC3, AMOTL1, HOXA5, POU3F3, ST3GAL4, NEO1, FOXF2, OLIG2, FREM3, PRPH2, LUC7L, WNT3A, CHST2, CD300C, MARK3, PCDH17, CHCHD3, LRRN1, ECEL1, SH3GL3, TFAP2C, DNMT3A, ANGPT1, SOX21, HMGN2, AMPH, GRHL1, ARID5A, NT5C1B-RDH14, LHX9, S100A11, TACR1, NRXN3, HIVEP2, PDPN, TWIST1, PLEKHN1, PRDM13, VIPR2, RBPJ, RIMKLB, SCGB3A1, EN2, IRX4, ROBO3, MTFR2, TMTC1, SFRP1, ADCY1, BMP4, NFATC2, EBF1, SLC35F1, OLIG3, SOX1, NKAIN4, CRHR2, CDK6, LMO1, EXOC2, EYA4, PIK3R5, BASP1, AKAP12, TACC1, IRX1, SLC6A2, TPK1, ZMIZ1, ASB1, EBF3, CALB1, STX11, ANKRD30B, TM6SF1, FOXC2, NKX6-2, HS3ST3B1, COL7A1, XKR4, AACS, ARMC3, PPP1R16B, MYOD1, OTOR, BACH2, POU4F1, SMO, COL26A1, ADAMTS20, SPATA13, ZBED8L, ZNF813, PI16, ZNF540, DYNC1I1, ABCA8, LTBP2, HINT1, MTNR1B, REM1, MMP23B, KLK8, AMER2, ABHD12B, OR10T2, PRKCZ, FOXL2, NAT16, GLT1D1, SH3RF3, PAX9, HIVEP1, FIGLA, FOXG1, FOXD4L1, NRN1, CUX1, ZNF682, AEBP1, RNF180, POLR1A, PTH2, NKX2-4, RBMS1, HIPK2, URI1, PCSK2, STK32B, CCDC169-SOHLH2, INSM2, FSD1, SFRP5, NLRC3, GNAL, ZNF613, ZNF853, SLC25A51, MARK1, ZNF804B, RMDN2, LRFN5, SMIM20, PEPD, PAX3, RBP1, KCNS3, KIF26A, MATN4, SEMA4A, PEX5L, HOXA6, OXTR, RIPK4, KIRREL2, AKAP9, AXIN2, ADAMTSL3, IGF1R, S1PR1, TGOLN2, IQSEC1, PAX7, FBXW11, NSG1, BHLHE22, CST7, ASB3, VSX1, AOX1, ZNF415, MTMR6, GPR139, TBC1D21, LDLRAD2, RNF145, TRPS1, NCOA5, NFIC, ABRA, EIF3E, STAT1, C1QTNF7, RPS29, CADM2, SLC39A12, TP73, BCL7C, KCTD8, B3GNT7, VAV3, CDH11, RNF113B, USP44, TRIM77, VGLL3, SYDE1, DIAPH3, SEMA5B, TBC1D16, NPTX2, THBD, HIC1, CDYL, DICER1, SEMA6D, FOXP2, ID2, EPHA4, DDAH1, SH2B3, IRX2, SEMA4F, TAB2, PCDH10, ZNF655, CXCL12, PROC, SLC26A5, ABHD8, NFIA, PLXNA4, NID2, ST6GAL2, ECI2, P2RX3, NCOA2, KLF12, FGF5, COL4A1, ZNF829, RUNX3, ZNF721, CACNA2D1, PRDM8, RNF152, ARHGAP20, GAL3ST3, TNR, ZNF804A, CHST9, LRIG1, TAS2R38, KCNK9, REPS1, GNG2, NLGN1, DRGX, DES, SOX17, S100A9, LRP12, TRIB2, LAPTM4A, MYO10, FMNL2, PDF, FGD2, SMAP2, UCKL1, PABPC3, ANKRD50, SLITRK5, GABRA4, BANP, GFRA1, NHLH2, AJAP1, RORB, LRRC3B, PRMT2, CNDP2, CRTAM, SLC35F3, SACK1C, FAM20A, TNFSF9, BARX1, COL25A1, GMPS, TAS2R39, HELT, MATK, ZNF568, KCNK2, FIGN, NR3C1, EMX1, AADAT, RTP4, SH3YL1, PPFIBP1, NPAS3, COL4A3, SAMD11, RARRES2, EFR3A, CLDN3, CCNA1, RNF34, UNC5A, TLK1, NOVA1, BUB3, PMAIP1, ADRM1, DEFB128, HPCAL1, GATA3, ARAP2, CACNG8, PAX6, OTP, SPRR2A, IGSF21, ZNF93, KCNE1, ANKRD44, PAX2, TJP2, AKR1B1, RDH14, HPN, TXNRD1, NDRG2, NCCRP1, PACRG, COBL, PDE8A, KRT76, EMX2, DMRT1, LMX1A, MASP1, KCNH5, FBN1, SMIM8, GPR176, KLHL1, TDRD3, SPRED1, FOXN3, GATA2, DEFB127, GPC6, UTF1, HCRTR2, NDUFS4, SLC34A1, SETMAR, EGFLAM, LHX5, PCDH9, ONECUT1, HCN1, FILIP1L, TBX18, RRP15, CLIP4, IL7, UNC5C, VSTM2B, RASGRP2, CDK2AP1, RARA, GALNT7, GNAS, UST, BAHCC1, GBX2, TBC1D3, ALPP, WRAP73, S100A12, LAMC1, CNR1, PODXL, OPN4, NDRG4, ADORA1, MT1A, CLEC19A, C1D, CD53, IRX6, PYGB, MYF6, AGTPBP1, TNS1, MIB2, TOM1L1, PRKCB, OSR1, TSN, PLCD3, OR10K2, EFEMP2, TRPV4, GPCPD1, TIAM1, GPR37, SIX6, FRMD4B, IGSF9B, EGR2, TMEM174, PRTFDC1, PRR18, NCOA4, MYF5, BCKDK, WDR11, CLEC14A, CNN1, TSPEAR, FZD6

Column: 41598_2023_47377_MOESM1_ESM.xlsx-Hyper-DMG-Symbol
Caption: Supplementary Information
Genes (516): UNC5C, ZNF655, GALNT7, RNF113B, GLT1D1, INPP5A, EBF2, RTP4, IL7, TJP2, MMP23B, SPATA13, EMX1, CHCHD3, SMIM20, FAM20A, FOXC2, LHX5, PAX9, INSM2, SIPA1L1, TMEFF2, ZNF853, MTMR6, LTBP2, FGD3, ATP2A1, CNDP2, TAS2R38, SH3YL1, REPS1, NKX2-4, IGF1R, CHST2, NOVA1, S100A11, TBC1D16, PIF1, SOX11, HRH1, NAT16, ANGPT1, ZNF568, NRXN3, VIPR2, STX11, SIX6, BHLHE22, PAX3, DEFB128, SUMF1, RMDN2, NEDD4L, TACC1, GNGT1, SLC35F4, RNF152, PRR18, PCDH17, GRHL1, RNF34, ZNF804B, FOXF2, MYO10, B3GNT7, S1PR1, SH2B3, TAS2R39, KCNV1, SOX1, SPRR2A, TGOLN2, NHLH2, ECI2, DCBLD1, PIP5K1A, FOXN3, CD53, AGTPBP1, ZNF613, TBX18, BASP1, FGFR1, PCDH10, COL26A1, PABPC3, ADCY1, NOL4, BCL7C, PPP1R16B, FZD1, AK5, VAV2, TNS1, STXBP6, ST3GAL4, RUNX3, RPH3A, TDRD3, NT5C1B-RDH14, SALL1, HINT1, IRX1, SLIT2, POLR1A, SAMD11, HCRTR2, SLC25A51, FOXG1, PRDM13, EYA4, SHISA9, NEO1, RPS29, HUS1B, SLITRK5, SLC35F3, OLIG3, ABHD8, SMCO2, KCNK10, HOXA5, ARMC3, BAHCC1, ZNF813, RMI2, COL15A1, IGFBP6, ARHGAP44, MARK3, NKX6-2, GABRA4, PRMT2, KLK8, LMO1, C14orf39, UNC5A, GPR176, BMP6, XKR4, FOXI2, CST2, CCDC169-SOHLH2, MASP1, HOXA2, ZNF804A, EPHA7, TFPI2, CACNA2D1, BMP4, PPFIBP1, OPN4, ZDHHC13, PTPN7, ZMIZ1, SLC39A12, FMNL2, RPL39L, SETBP1, NCOA2, CALB1, CHRM4, TBX5, GALNT18, AXIN2, NDUFS4, WRAP73, GPR139, ADAMTSL3, MSH2, CTNNA2, NCOA4, GAL3ST3, SDR42E1, ID2, MRC2, SLC35F1, LHX9, DDAH1, TXNRD1, GRM3, APLP1, CST7, CDK2AP1, LRP12, RASGRP2, IRX4, HMGN2, HAPLN4, TBC1D21, OR10K2, PMAIP1, PAX2, HOXD11, GNG2, CLDN3, C1QTNF9, KCNH5, NID2, CDK6, ITPR1, SMAP2, PRDM12, ZFHX4, TBC1D3, PRKG1, COL7A1, ARAP2, SCGB3A1, STAT1, USP44, GATA3, ARID5A, PRPH2, ASB3, TACR1, RNF180, SEMA4F, FLI1, KRT76, SLC34A1, NDRG2, URI1, EGR2, RARRES2, ANO8, VSTM2B, AKAP9, ZNF92, MIB2, FBXW11, OLIG2, FRMD4B, SOX21, BUB3, NKAIN4, WNT3A, ZNF829, SACK1C, COL4A2, VGLL3, ASTN1, SMAD2, ADORA2B, TMEM229A, TOM1L1, ABCA8, EN2, CDH2, PCDH9, GFRA1, RIPK4, TAS2R40, PLXNA4, CADM2, TFAP2C, CLEC14A, GABBR2, IQCJ-SCHIP1, NRN1, GPCPD1, GRIN2A, KCNE1, MOB3A, KCND3, COL4A3, C1QTNF7, FZD6, HOXC9, FGF5, TBXAS1, ZNF682, SFRP5, SLC7A11, RNF135, CD207, NHSL1, ASIC2, DLX1, HIPK2, KCTD8, ELAVL2, FOXL2, SLC35D3, MATN4, PAX7, RBP1, ZNF461, TMEM174, FOXA1, TRIB2, DNMT3A, PNMA2, HPCAL1, IRX6, CXCL12, ANKRD50, DPP10, MYF6, ANKRD33B, SLC26A5, KCNS3, CDH13, NKX2-3, MAP9, EPDR1, TRPV4, ZNF415, EIF3E, PIK3R5, PCSK2, REM1, KRT2, AJAP1, VAV3, RBMS1, NCOA5, HIVEP2, APBB1IP, MT1A, HCN1, CLIP4, SH3RF3, EBF3, BARX1, CD300C, HOXA6, KRT3, HS3ST3B1, PTH2, DICER1, ABHD12B, TBX20, SLC32A1, AKR1B1, SFRP1, ZNF721, ZBED8L, ZNF540, CDK14, KIF26A, ANKRD44, CHST9, TM6SF1, FOXP2, TRIM77, STEAP2, CDCP1, HIVEP1, LRRN1, OR10T2, NSG1, AEBP1, SESN1, SYDE1, CLEC19A, GPR37, TPK1, ADD2, LUC7L, ROBO3, RPP14, ADAMTS20, KLK9, ALDH1B1, ADORA1, KCNK2, LAPTM4A, VAX2, ARHGAP25, SLC41A2, NCCRP1, UTF1, VSX1, S100A12, MYOD1, LRRC3B, GPR157, CUX2, C1D, TNFSF9, MARK1, ANKRD33, CUX1, WDR11, TMEM59L, RBFOX1, EBF1, EXOC2, FOXD4L1, ELOVL2, RNF145, IRX2, CCNA1, COL4A1, EFEMP2, PRDM8, POU3F3, PCDH7, SMIM8, NFATC2, PLCD3, KCNK9, UCKL1, AOX1, ST6GAL2, LRIG1, LAMC1, SEMA4A, NLRC3, SIX2, NMNAT2, CRHR2, KLHL1, S100A9, KSR2, FILIP1L, FREM3, TLK1, IL1RN, FCN1, DEFB127, CNN1, PRKAR1B, MTFR2, DEFB125, TMEM200B, DIAPH3, TMTC1, TP73, CNR1, DYNC1I1, STK32B, TIAM1, NR3C1, OSR1, TAB2, IGSF21, DMRT1, FSD1, SPRED1, ONECUT1, IQSEC1, SOX17, SEMA6D, ASB1, NLGN1, FGD2, WNT5A, BACH2, HOXA1, LMX1A, GATA2, HMX2, SEMA5B, PAX6, ADRM1, KCNJ3, EFR3A, MKLN1, SIX3, CACNG8, P2RX3, SH3GL3, RRP15, LRFN5, FKBP6, COL25A1, PRTFDC1, COX6A2, CDH11, TWIST1, AMOTL1, EPHA4, KIRREL2, FBN1, ZNF93, CHRM2, THNSL2, KLF12, SLC7A1, PEX5L, ECEL1, EMX2, LDLRAD2, MTNR1B, NPTX2, PFKFB3, FGF9, ARHGAP20, PI16, AKAP12, POU4F1, PDE8A, MYF5, PLEKHN1, LRRC7, AMER2, PREX1, RDH14, GPC6, TRPS1, HIC1, SLC38A7, NDRG4, ANKRD30B, CYLC2, GBX2, FOXB2, PCDH20, IGSF9B, CADM1, BTN3A2, POPDC3, NPAS3, SLC6A2

Column: 41598_2023_47377_MOESM1_ESM.xlsx-Hyper-DMG-Ensembl_Gene_ID
Caption: Supplementary Information
Genes (586): PAX2, LTBP2, BANP, RIMKLB, FGF9, P2RX3, NMS, PIP5K1A, FOXG1, SPDYA, KCNK10, VSX1, CRHR2, SH3GL3, DMRT1, ABHD12B, PIP, FZD6, NCCRP1, PRKAR1B, PRDM12, S100A11, KCTD8, PCDH9, C1QTNF9, MATK, PIK3R5, TFPI2, DEFB127, OR10T2, AMPH, BCL7C, PMAIP1, STAT1, EPDR1, SETMAR, ARAP2, FGD3, TNFSF9, GPR37, PRKCZ, FOXD4L1, MARK1, TBC1D3, MEST, DES, BAHCC1, TPK1, WDR11, THNSL2, MMP23B, SLITRK5, SEMA6D, ZNF853, ELN, GPR176, TAB2, GRHL1, DICER1, LUC7L, CXCL12, KRT2, ARHGAP20, PTH2, NKX6-2, OLIG3, FGD2, GDNF, TAS2R40, PAX9, NKX2-3, PRDM13, LAPTM4A, DDAH1, IRX1, SPRR2A, CDH13, ADAMTSL3, FGFR1, NDRG2, VAX2, FIGN, ZDHHC13, COL7A1, HIPK2, CD300C, CTNNA2, DYNC1I1, SFRP1, FOXA1, HIVEP2, TBX5, NAT16, POLR1A, SMIM20, FOXF2, NKAIN4, TMTC1, ABRA, FOXB2, ABHD8, GALNT7, ADORA2B, PI16, ARMC3, SGCE, INSM2, TRIB2, GNG2, RORB, CALB1, AACS, TFAP2C, PGD, GRIN2A, MASP1, HMX2, GPR157, GBX2, NFATC2, RNF180, KIRREL2, ZNF415, ELAVL2, MTNR1B, TBX20, TACC1, BTN3A2, LRP12, HIVEP1, RARRES2, PRTFDC1, PFKFB3, GIPR, RNF34, ONECUT1, FZD1, PDPN, SLC35F1, NCOA2, ANKRD33, SHISA9, HPCAL1, NEO1, VAV2, TAS2R38, NLGN1, NR3C1, CST7, PREX1, PEX5L, APLP1, HPN, THBD, PNMA2, LDLRAD2, COL4A1, BASP1, SIX2, LRIG1, EBF1, LHX9, MKLN1, DPP10, UST, KCNE1, NLRC3, FIGLA, KLF12, CST2, PRKCB, AKAP12, SH3YL1, NRN1, PLCD3, SLC7A1, ADORA1, NT5C1B-RDH14, UNC5C, PAX6, XKR4, KCNK9, TMEFF2, PDE8A, OTOR, DGKI, PRMT2, LMX1A, PTPN7, CUX1, TM6SF1, SLC32A1, CDH11, POU4F1, EPHA4, TACR1, SPRED1, NOVA1, VIPR2, AMOTL1, GABRA4, RBP1, NDUFS4, PCDH7, TRIM77, SMCO2, MYOD1, S100A9, PTGDR, EFEMP2, MYO10, NID2, ANO8, TMEM174, ID2, DNMT3A, TNR, NEDD4L, AGTPBP1, TJP2, CADM2, GABBR2, SIX3, TLK1, GMPS, TSPEAR, CHCHD3, FBXW11, ANKRD33B, BACH2, STK32B, ZNF682, FBN1, RPL39L, RPP14, FOXI2, SETBP1, RMI2, ZNF92, RNF152, ZNF540, KIF26A, TDRD3, EGR2, IGSF9B, RMDN2, SESN1, PAX7, SH2B3, MDFI, PCDH10, FILIP1L, SEMA5B, HAPLN4, NFIC, ZNF93, AK5, DEFB128, DLX1, MAP9, EFR3A, ADRM1, RNF145, PLXNA4, GATA2, MRC2, CADM1, SOX21, EYA4, NHLH2, ASIC2, EMX1, ZBED8L, COL15A1, BHLHE22, ZNF829, NKX2-4, HUS1B, CHRM4, COL4A3, CLEC14A, ALPP, NFIA, FGF5, COL25A1, LHX5, FAM20A, AXIN2, ADD2, SLC26A5, TBCEL, CDK6, BCKDK, TBX18, RDH14, AEBP1, RPRM, COX6A2, CLDN3, TBXAS1, ZFHX4, TMEM200B, MSH2, CHST9, PRR18, PEPD, ZMIZ1, PPP1R16B, SH3RF3, KSR2, FKBP6, GPC6, GATA3, PRKG1, REM1, PABPC3, FCN1, RUNX3, KCND3, C14orf39, LMO1, SLIT2, C1D, SLC35F3, CYLC2, ZNF655, SEMA4F, MT1A, BMP4, TAS2R39, PPFIBP1, SLC25A51, PCDH20, FOXP2, EBF3, AMER2, ARID5A, SOX11, CLIP4, NDRG4, RNF135, ITPR1, HIC1, STXBP6, ANKRD44, PCDH17, AADAT, TNS1, LRFN5, CACNG8, OPN4, GNAL, IDE, ASTN1, KCNJ3, GALNT18, CACNA2D1, MARK3, ANGPT1, NRXN3, CD207, AJAP1, ICOSLG, CNN1, PTHLH, OSR1, HOXA1, DNPEP, KLHL1, SMAD2, CLEC19A, NPTX2, HOXA5, SMIM8, NCOA5, COL4A2, NOL4, TGOLN2, MYF5, SUMF1, CHRM2, ZNF804A, HRH1, HOXD11, PLEKHN1, KCNS3, LAMC1, KCNH5, SLC6A2, PCSK2, SLC35F4, FLI1, ELOVL2, LRRC3B, HS3ST3B1, SYBU, GAL3ST3, VAV3, EPHA7, REPS1, SIX6, DIAPH3, TMEM229A, EIF3E, FSD1, IRX6, TWIST1, RBPJ, SPATA13, POPDC3, AKR1B1, SLC7A11, ANKRD50, FAH, IQSEC1, URI1, CUX2, KLK9, HOXA6, COL26A1, ALDH1B1, CDK14, EBF2, RTP4, C1QTNF7, ADCY1, GLT1D1, TP73, HINT1, CRTAM, BUB3, PAX3, ZNF813, CDK2AP1, DCBLD1, DRGX, ECI2, S1PR1, FOXL2, IRX4, UTF1, PFKP, WRAP73, MOB3A, FOXN3, ZNF461, CDCP1, GFRA1, ST3GAL4, TBC1D16, LRRC7, AOX1, SLC39A12, NMNAT2, PODXL, IGFBP6, TXNRD1, SALL1, ATP2A1, MYF6, MITF, KRT76, MTMR6, SLC41A2, PROC, FRMD4B, ZNF613, RPH3A, FOXC2, HMGN2, KCNK2, IRX2, TRPV4, PDF, FMNL2, SFRP5, FREM3, BMP6, GPR139, MTFR2, SCGB3A1, UCKL1, ST6GAL2, VSTM2B, CNR1, ASB1, PRDM8, CD53, GRM3, IL1RN, VGLL3, GPCPD1, ZNF804B, RBMS1, CCNA1, PACRG, RALYL, HCRTR2, SMO, DEFB125, EN2, MATN4, ANKRD30B, SOX17, PYGB, NCOA4, NSG1, ROBO3, TBC1D21, PIF1, SIPA1L1, WNT5A, ADAMTS20, KLK8, OTP, RPS29, TIAM1, ARHGAP25, SLC35D3, CNDP2, ZNF568, STX11, STEAP2, ARHGAP44, UNC5A, RNF113B, SDR42E1, MIB2, GNAS, ZNF721, IL7, MKX, OXTR, SLC38A7, IQCJ-SCHIP1, SYDE1, EXOC2, INPP5A, NHSL1, HCN1, USP44, OLIG2, AKAP9, CHST2, TMEM59L, ABCA8, B3GNT7, HOXC9, RBFOX1, SEMA4A, EMX2, CDYL, CDH2, APBB1IP, TOM1L1, SMAP2, SLC34A1, SAMD11, PRPH2, KCNV1, RIPK4, HELT, LRRN1, KRT3, TSN, COBL, QKI, HOXA2, CCDC169-SOHLH2, RASGRP2, IGSF21, SACK1C, EGFLAM, POU3F3, RARA, IGF1R, S100A12, ECEL1, NPAS3, OR10K2, BARX1, SOX1, GNGT1, RRP15, WNT3A, TRPS1

Column: 41598_2023_47377_MOESM1_ESM.xlsx-Hypo-DMG-Pasted
Caption: Supplementary Information
Genes (689): HMGCLL1, GRIK4, PKN2, MARCO, PRICKLE2, HOXA3, NEB, MS4A4A, DTHD1, FAM228B, LRRC4C, EXOSC3, SLC17A5, FAT2, OSBPL7, CD1E, INTS1, LCE6A, PNOC, GAS7, PTPRT, CSMD3, SPNS3, EIF2B2, PSD2, PEG10, OR8J3, RIMBP2, SEMA3D, LPP, CST9L, DLGAP1, TENM3, NUP210L, FAIM2, PLGLB2, RAB3GAP2, CPLX1, FAT4, TIMP2, ROBO2, DNAH9, FRMD6, SHANK2, ODF1, BACE1, STAU2, ATP2B4, GFRA4, KCNB2, PNPLA7, KRTAP13-4, S100B, GRIP2, TBC1D2, VIM, A2M, ROBO1, SULT2B1, TAS1R2, HSPB1, BDNF, KRTAP13-3, ODC1, AKR1D1, CORIN, TMEM150B, MYCN, TNFSF8, FZD8, VMO1, SORBS2, KRTAP25-1, DNAJC11, TRIP6, ST8SIA1, WDFY4, EVA1A, SLC28A1, CLEC2L, SLFN11, SPRR3, C1QL4, FBXO2, CWF19L2, TCHH, RAPGEF1, THBS1, COXFA4L2, CLEC5A, JPH3, CTNNA3, LELP1, VCAM1, CACNB4, LBP, ROPN1L, SAMD9, CMC1, SFTPA1, SOST, PYGL, TPTE2, TMEM204, KRTAP6-2, PRDM7, UBE3A, CPAP, LINGO1, PHACTR3, TRIML2, OR8K5, PLEKHG5, OR8H2, DIO2, ANKMY1, SLC8A3, TRHR, PNLDC1, HBG1, PLIN5, F11R, KIF3B, NELL2, GRIK1, ZFP42, GABRB3, UCN3, GTPBP10, MPPED2, CD5L, TRIL, ADTRP, MOBP, ANKRD55, KRTAP19-2, PLGRKT, MAST4, MED10, LSMEM1, MTA1, TAS2R1, SPRR2E, NCAN, AHSA1, IL7R, RNF216, HOXB3, CHI3L1, LIPC, ANKRD13B, VGF, LCE1C, ZNF431, ST8SIA2, FLRT2, TLE4, SLC44A1, HS1BP3, KAZN, LHFPL2, JPH4, TALDO1, ZFP36L1, SLC45A4, KRT78, ZNF257, ALDH3B1, CALML3, MYO1E, CCER1, CPA1, TULP1, FCRL3, IL1R1, KCNJ12, CCL8, OR9A4, LUM, BPIFA1, MAP3K9, GPR88, DEFB129, CYSLTR2, LRBA, KRT77, OR5K2, MEPE, FAM228A, KIT, CCDC154, ZNF777, ERBB4, M1AP, KRT1, ELOVL1, ZNF486, PTN, MAP1LC3C, SPRR1A, ZNF782, RHO, OR4X1, LDB2, DLEU7, LCE2A, BPIFA3, PROK1, PTX4, CNTN4, PARL, NT5M, LCE2D, SPMIP9, WNT5B, KRTAP15-1, SORCS3, ELMO1, PSD, KLF17, ATP11A, MTMR7, TYW5, CCDC174, PRR23B, PPP1CC, HSBP1, MACC1, GAP43, GINS2, CMKLR1, SLC4A1, GPR12, OR10R2, ALX4, TFAP2E, MYZAP, UGT3A2, MAP1LC3A, SLC30A8, NSMF, PLAG1, IVL, S100A6, CROCC, NTNG1, FAR2, BEND6, CCR5, ICOS, RBM19, KLF14, OR5D14, CC2D2A, AHRR, PDCD1LG2, CHODL, TRIM8, CRMP1, DST, SERPINA4, PCDH8, ZNF574, HECW1, PACSIN1, PICALM, TXNIP, ITGA2B, CCDC141, PNKD, TEX29, USP6NL, TSGA13, GPM6A, BMP5, JARID2, OR4S1, CNTNAP4, SLTM, HIPK4, KCNK18, CLDN17, TRAIP, EGFR, PDZD2, SLC25A36, ANKRD2, ZMYND11, LHX2, KRTAP19-8, ZNF862, OPCML, PAPPA2, BPI, PPP2R2A, NUDT13, SLC9B2, KRABD1, TRIM9, CCL11, GTF2IRD1, PDGFD, SLC2A7, ZDHHC14, ATOH8, DNER, RPS6KA2, DUSP15, ZNF300, SVIL, LCE1D, NRXN1, RUNDC3B, OR11G2, FSTL4, IRS2, STK17B, TBX2, OR5I1, GLRX3, BHLHA15, ZNF160, FAM13C, ESR1, GTPBP3, CCDC177, ZBTB7B, LCE2B, KIRREL3, NMI, TMEM132D, GRIA1, RGS20, KRCC1, PRKACB, PLXND1, SLC35B4, SFTPB, PKD1L1, RHBG, CDX2, STK24, UNCX, APOA4, PDE4D, SPRR4, FYN, KLF11, ST3GAL6, EPHB1, SNX8, SRGN, SAMD13, LDHAL6A, OR51B4, ZNF527, FCRL1, CDH26, PTDSS1, UGT3A1, THRB, CTLA4, TRIM49, CLEC3B, CHIT1, OR5D16, PDGFRA, TFCP2L1, TUBA3C, TTC29, SLC7A2, MMP2, ZFPM1, CLGN, GBE1, CRX, RGS6, HK3, CLIC3, COL18A1, LOXL4, KRTAP19-1, CAMK1D, BCL2, CDRT15L2, ADCY10, TRAF5, SPARC, PON1, CITED4, GAS2, BMP7, OR11H4, PGLYRP3, ECSIT, LCE1A, CLDN14, PCDHB13, BRSK1, SPRR2D, MT1M, PTK2B, SEC16B, SDK1, SLC18A2, PRSS57, COLEC11, ZIC5, TRIM42, FOXB1, LRRTM3, PRSS37, ANK2, OR4K17, SLC9A2, FBXL16, MXD3, PKNOX2, RCBTB2, SERTAD2, GRXCR1, ZNF213, SLC4A5, PSMG3, MZT1, MAD1L1, GRIN1, LSAMP, COX6B2, MRPL32, ASAH1, KIDINS220, CXCR2, USP20, MAGI2, HEPACAM2, CACNA2D3, NKX1-2, COL27A1, PDGFA, DCLK3, TCL1B, TRIML1, CHST8, CLSTN2, SYCE1L, COLGALT1, CCND1, EXOSC4, CHL1, HBE1, TPRX1, ZNF730, ATXN1, MECOM, GTF2A1L, MACROD2, IL18R1, CPA2, CTNND2, GLRA1, GAS1, KERA, SNRPN, KRTAP19-4, SPATS2, KCNQ3, EFHB, C1QTNF8, FAM107B, MMP21, HRNR, RASGRP3, DPYSL5, NKX2-2, L3MBTL4, KRTAP20-3, PTS, ERC2, SAMSN1, AGBL1, CLMP, KPRP, RPTN, GSN, OR4N5, KIF1B, CDKN1A, OR11H6, CLDN11, KIAA1755, DHRS3, EFHD1, KRTAP22-1, AKAP13, CYP8B1, CX3CR1, PCDHB4, BCL11A, SERPINA3, OR10AG1, ADO, GALR1, ATG4C, DAW1, AEBP2, SPECC1, XPO1, CACNG7, GPRIN1, ADARB2, SCN4B, SLC1A6, MYLK3, TEKTL1, RNF19A, PHACTR1, TFDP1, NMUR2, STON1-GTF2A1L, OR5M1, PRDM16, KRT79, TMEM132C, NR4A3, KRT4, KCNN2, DCBLD2, GSC, GRM7, GABRB2, LCE1F, CCND2, ZNF14, APBB2, HBD, MYOG, PRB2, FCRL2, HTR3C, GADD45A, SLC6A6, DBH, TRIM49B, S100A7, DENND3, NHLRC1, SRPK2, NFATC1, PYHIN1, CST5, TGFBR2, CREB3L2, PRKCA, PGBD5, PGLYRP4, OXR1, LMOD3, PCDHB5, ATG7, PTCH1, NCAM2, PAN3, OR4C6, RGPD3, OLFM3, ZSCAN10, OR4B1, ABCB5, TPSD1, PCDHB16, TPM3, NTM, MAPK10, SFTPA2, CACNG3, SSTR5, TG, GTF2I, DDX4, ZFAT, ITIH5, SDC2, MAP2K6, CD1B, PSMB2, ANKRD11, HECA, TMEM196, OR5AR1, GSE1, CST8, HHLA1, TPSAB1, FBXW8, ATXN7, FAT1, TNP1, NRXN2, IL1A, PCDHB15, UNKL, TMCC1, DROSHA, SLC7A9, DPYSL2, ADRA2A, MCF2L, TCEA2, DAB1, IGSF11, AKR1B15, RPLP2, SMCP, PAPPA, HBG2, KRTAP6-3, LCE1B, EIF2A, TENM4, LCE4A, SLC7A5, TNS3, ADAM12, CD1C, STAT6, RNASE3, SPAM1, POFUT2, RTP1, MEF2A, DDX46, KRTAP20-2, N4BP3, SPRR2G, NPAS2, SCOC, OC90, APCDD1, AGPAT4, MYLK4, GRB10, KCNN3, ASB5, NGFR, ADAMTS18, KALRN, SPESP1, PHLDB1, LRTM1, DNAJB6, TCL1A, GPR78, SLC47A1, GALNT10, CPA4, LRRC18, ZNF365, MAD2L1, GABRR3, KRTAP19-6, KRTAP20-1, CPZ, SLIT3, SLC22A31, LNX1, CCDC106, CTSG, IGF2BP3, RFPL4B, KRTAP24-1, DGKG, ENPP6, CAPSL, OR5AS1, ALPK2, NMBR, THSD7B, CACNG5, MDGA2, PTPRN, SLC9A9, TMEM178B, PDGFRL, MS4A15, SGCG, SYTL3, ESYT2, DLX4

Column: 41598_2023_47377_MOESM1_ESM.xlsx-Hypo-DMG-Symbol
Caption: Supplementary Information
Genes (597): SSTR5, CCND2, PRB2, ZNF574, TMEM132D, ROBO2, STAU2, ZBTB7B, PSMB2, AGBL1, CPA1, CLEC3B, TPRX1, FOXB1, CLEC5A, KRTAP25-1, ALX4, TPTE2, CPA2, OR11H4, STAT6, ZNF777, AKR1D1, PRDM7, ATG4C, LCE1A, TRIP6, ZC3H11D, TIMP2, MMP2, SPESP1, OR10R2, NKX1-2, SLC45A4, GAS7, APOA4, DCLK3, CNTNAP4, ABCB5, NR4A3, MAD2L1, DHRS3, KRT78, TRIM9, GPR12, CPA4, TAS1R2, FAM228A, KRTAP19-6, MXD3, NRXN1, KRT1, TRIML1, MAGI2, MYLK3, GALR1, PCDHB4, MTA1, AHSA1, CITED4, RCBTB2, OR8H2, OR5AS1, DEMA1, S100B, RTP1, MAPK10, ATP11A, SCN4B, VMO1, FAT2, KLF11, KRTAP15-1, HSPB1, SLC30A8, NTNG1, KRTAP19-8, XPO1, CCND1, TRIML2, HBG1, MYO1E, CDKN1A, AGPAT4, ZDHHC14, ASAH1, CLEC2L, OR4B1, DNAH9, BMP7, DUSP15, SLC7A9, EXOSC4, IGF2BP3, TMEM196, TCL1A, HMGCLL1, SAMD13, FAIM2, KRTAP19-2, HIPK4, ZNF160, C7orf25, MS4A15, OXR1, OR10AG1, CD5L, PEG10, SLC8A3, CXCR2, KCNK18, CST5, C1orf198, TPSAB1, LDB2, LSMEM1, THSD7B, KCNQ3, ODF1, GRIK4, HHLA1, PCDHB5, EXOSC3, MED10, N4BP3, TSGA13, FSTL4, AKR1B15, ZNF365, SORCS3, ALDH3B1, CTLA4, OR8K5, CLDN11, PKD1L1, TENM3, ROBO1, LCE1C, TULP1, FCRL2, CHI3L1, NHLRC1, GRIP2, OSBPL7, ZNF862, RUNDC3B, GSE1, PTCH1, GADD45A, SULT2B1, SLC1A6, OR5AR1, ERC2, BACE1, HS1BP3, NPAS2, JPH4, ANK2, SLC2A7, ZNF213, EIF2B2, TCEA2, TCL1B, CACNG3, BHLHA15, SLC9A2, DDX4, ZFP36L1, OR4N5, LRRC18, MAP1LC3C, ASB5, CHST8, BPIFA3, CLSTN2, RGS6, CAMK1D, PAN3, C1QL4, SLC7A5, USP6NL, RNF216, RGPD3, DPYSL2, HEPACAM2, CSMD3, LCE2B, AKAP13, OR5K2, CDH26, INTS1, ALPK2, KIF1B, L3MBTL4, ANKRD55, TLE4, CD1E, FBXW8, COLEC11, NKX2-2, FBXL16, GAS2, SPECC1, KRTAP19-4, CYSLTR2, DDX46, TMEM150B, PGLYRP4, PGLYRP3, MDGA2, LCE1F, TRIM42, EPHB1, PHACTR1, ZSCAN10, SAMSN1, SPRR1A, CWF19L2, ADCY10, MACC1, OR4X1, PCDHB13, PRICKLE2, SDC2, GRB10, FRMD6, CPLX1, SPRR2E, CCL11, SPRR2D, PNPLA7, ATG7, PDZD2, CMKLR1, GABRB3, DEFB129, FZD8, CALML3, OR4K17, ZNF730, ATP2B4, CST8, RNF19A, KRTAP20-1, PTX4, TRIM49, PTDSS1, ROPN1L, ELOVL1, EFHD1, HBE1, OR5D16, LCE6A, MACROD2, SFTPA1, APBB2, SLC17A5, PKNOX2, KRTAP6-3, OR5I1, CMC1, KIRREL3, NCAM2, ESR1, SPATS2, DLX4, PRDM16, CLDN14, MRPL32, STK24, RAPGEF1, KIDINS220, COL18A1, SLC4A5, SLC7A2, CD1C, OR4S1, JPH3, TBC1D2, DPYSL5, PRSS57, ANKRD11, ZNF486, KRTAP20-3, SAMD9, TBX2, DCBLD2, IL18R1, RNASE3, SPMIP9, CTNNA3, OR8J3, NELL2, LCE2A, LINGO1, SLC25A36, TPSD1, PHACTR3, NUP210L, UBE3A, FCRL1, ADAM12, OR4C6, TMEM178B, TRIM49B, LRRTM3, SORBS2, GRIA1, GLRA1, BEND6, JARID2, SPRR4, RIMBP2, KRT79, THBS1, DNAJB6, RPLP2, GINS2, PLXND1, SLC22A31, SPRR2G, SLC44A1, OLFM3, OR5M1, BCL2, USP20, ADRA2A, MS4A4A, PSMG3, PHLDB1, KRABD1, GTF2IRD1, TPM3, PLEKHG5, CNTN4, NFATC1, CACNB4, PAPPA2, KLF17, CCL8, ANKMY1, VCAM1, SRPK2, KRT77, ENPP6, ADAMTS18, MAP2K6, ESYT2, TNFSF8, ZNF14, ZMYND11, BPIFA1, MAP3K9, KCNN3, ST8SIA1, DAW1, KRCC1, SLC4A1, WNT5B, PON1, LELP1, FAR2, LCE1D, GRIK1, TGFBR2, SLC18A2, MT1M, ZNF300, DNAJC11, TFDP1, PRR23B, CCDC174, HBG2, GTPBP10, SDK1, DAB1, DLGAP1, C1orf56, WDFY4, GALNT10, TNP1, ITGA2B, MEF2A, MPPED2, S100A6, OR11H6, GPR88, SHANK2, CCER1, GRM7, ELMO1, SPRR3, NUDT13, FAM107B, SLC9A9, CX3CR1, SEC16B, MYLK4, PYHIN1, IL1A, RPS6KA2, KRTAP6-2, ITIH5, PROK1, PCDHB15, KIAA1755, FAM13C, S100A7, RBM19, CCDC177, SLC35B4, ATXN1, TRIM8, KCNN2, NRXN2, KRTAP20-2, GAS1, APCDD1, GTF2I, GABRR3, SPNS3, SERPINA3, TMEM132C, CTNND2, OR9A4, COLGALT1, SNX8, ZNF782, OR51B4, ZNF527, UGT3A2, MAST4, TEKTL1, SERTAD2, DENND3, TALDO1, HSBP1, SERPINA4, RGS20, KIF3B, OC90, GPM6A, M1AP, DIO2, KRT4, LCE2D, SEMA3D, PTK2B, SYTL3, PPP2R2A, KRTAP19-1, OR11G2, CCDC154, HK3, PLIN5, FLRT2, LRTM1, GBE1, TNS3, CCR5, ZFP42, CCDC141, ZIC5, OR5D14, SLC47A1, ANKRD2, TYW5, TFCP2L1, PNLDC1, CACNG7, LDHAL6A, BMP5, RAB3GAP2, FAT4, HOXA3, ERBB4, NMUR2, SPAM1, KCNJ12, SLIT3, HOXB3, NT5M, PPP1CC, PCDH8, TTC29, SLC9B2, TRAF5, KLF14, PCDHB16, GPRIN1, TUBA3C, ST3GAL6, GRIN1, CLIC3, POFUT2, MAD1L1, IL7R, SFTPA2, HECW1, CACNG5, FCRL3, EIF2A, PSD2, TFAP2E, ST8SIA2, CREB3L2, MCF2L, LRRC4C, LHX2, CLDN17, CCDC106, ANKRD13B, COXFA4L2, GRXCR1, MTMR7, EVA1A, ATXN7, IGSF11, MAP1LC3A, UCN3, CRMP1, TMEM204, UGT3A1, GTF2A1L, FAM228B, RFPL4B, TENM4, DLEU7, MZT1, KCNB2, GFRA4, FAT1, PDE4D, SYCE1L, DTHD1, PLAG1, FAM194C, ZFPM1, IL1R1, TAS2R1, KRTAP13-4, PGBD5, RASGRP3, LCE1B, BCL11A, KRTAP22-1, HTR3C, ZNF257, C6orf118, CHIT1, ATOH8, FBXO2, STON1-GTF2A1L, GLRX3, ZNF431, KRTAP13-3, CDX2, PACSIN1, LHFPL2, SLC6A6, GTPBP3, SLFN11, BRSK1, ADARB2, KRTAP24-1, PDCD1LG2, LOXL4, GPR78, MMP21, TEX29, CST9L, LMOD3, CDRT15L2, TMCC1, LCE4A, KPLCE, STK17B, LNX1, CYP8B1, C1QTNF8, A2M, SLC28A1, C14orf132, CHL1, CACNA2D3, F11R, GABRB2, CD1B, ODC1, PKN2, COX6B2, CC2D2A, COL27A1, AEBP2, GAP43, IRS2, PRSS37

Column: 41598_2023_47377_MOESM1_ESM.xlsx-Hypo-DMG-Ensembl_Gene_ID
Caption: Supplementary Information
Genes (697): HSBP1, MT1M, ZNF431, DDX46, KRTAP20-1, SLC25A36, PDGFD, GAS1, PTCH1, FOXB1, EFHB, ITGA2B, HOXB3, KLF14, PACSIN1, MTMR7, COL18A1, DAW1, NTNG1, OR8J3, GLRX3, C1orf198, SPMIP9, ZFPM1, COLGALT1, SFTPA1, NCAN, PTDSS1, CCND1, PRDM16, NKX2-2, HMGCLL1, SLC9A2, SPATS2, ADAM12, GSC, STK17B, PPP1CC, SLC17A5, LRRC4C, TIMP2, KRT78, PON1, PHLDB1, ROBO1, MMP21, TRHR, PDCD1LG2, MYOG, OR5M1, KRTAP13-3, SERTAD2, C6orf118, PARL, ATXN1, CST8, LCE1B, KRTAP19-6, ADARB2, FRMD6, CCDC174, CCR5, SPNS3, KCNK18, PEG10, CACNA2D3, COXFA4L2, KRTAP24-1, ELOVL1, GALR1, IL18R1, TMEM132D, CLDN11, ABCB5, PCDH8, TXNIP, ZFP36L1, GABRB2, ANKRD2, KRTAP15-1, GPR88, TBX2, KCNQ3, L3MBTL4, CST9L, SLIT3, LCE1C, LINGO1, BPIFA3, BPIFA1, TRIML1, ST8SIA2, AHSA1, HEPACAM2, TNFSF8, CHIT1, NMBR, STON1-GTF2A1L, RTP1, HECA, MED10, TSGA13, KRT79, IRS2, RPS6KA2, PDGFA, OR5K2, KCNB2, CALML3, ZNF257, RHO, N4BP3, NHLRC1, DEMA1, MDGA2, TRAF5, SEMA3D, DCLK3, MAP1LC3C, CX3CR1, NCAM2, SLC4A5, LSMEM1, CLEC3B, RGS20, OR10R2, RPLP2, SFTPB, ZNF527, KRTAP6-2, TCL1B, ZNF862, GSE1, IVL, DEFB129, DGKG, GRIK1, KIF3B, HHLA1, ERBB4, GALNT10, RNF216, CTNND2, MAP3K9, ST8SIA1, DNAJB6, DCBLD2, SAMD13, HK3, OR5D14, ZMYND11, MAST4, TCEA2, C1QTNF8, DENND3, MTA1, SERPINA4, ROPN1L, SDK1, HBE1, TENM3, RFPL4B, HBD, SLC45A4, BMP5, MAD2L1, KRTAP6-3, NTM, CAPSL, ATG7, SNRPN, BCL11A, SORBS2, ZNF782, SERPINA3, RHBG, SLC7A5, AKAP13, CPLX1, LCE1D, TAS1R2, ZC3H11D, HS1BP3, RAB3GAP2, PKNOX2, PDGFRA, ESR1, SPRR3, CNTNAP4, TEX29, TPM3, GPRIN1, RBM19, PCDHB5, FSTL4, LIPC, LCE2B, VIM, BCL2, TRIML2, OR5AS1, SDC2, AGBL1, CWF19L2, ZNF574, TTC29, CXCR2, CCER1, MAD1L1, SLC4A1, CCDC106, PGBD5, EIF2A, GTF2I, SPRR2G, USP20, CPA2, SPRR4, SAMSN1, OR11H6, KRTAP19-2, EIF2B2, LCE1F, SAMD9, HBG2, GAP43, APBB2, PTX4, CDKN1A, PGLYRP3, THBS1, PLEKHG5, HTR3C, CD5L, TFCP2L1, CTNNA3, COL27A1, DBH, FAT2, LHFPL2, OC90, BRSK1, NGFR, LRBA, NFATC1, ZBTB7B, GABRB3, DDX4, FZD8, C14orf132, CACNB4, CDH26, KIAA1755, SLC8A3, CYP8B1, RNF19A, MEPE, SEC16B, DPYSL5, JPH3, STK24, CHL1, BPI, MCF2L, OR4S1, SVIL, SLC44A1, KLF17, FBXL16, BHLHA15, FAM107B, SYCE1L, SLC7A2, PRKCA, CMKLR1, TRIP6, ATG4C, CAMK1D, TRIL, POFUT2, HSPB1, UBE3A, NEB, CST5, S100A7, KRTAP25-1, EGFR, OR8H2, PRICKLE2, PROK1, SPAM1, CACNG7, NRXN1, THRB, SPRR1A, GAS2, ODC1, DROSHA, SNX8, DNAH9, MAGI2, CHI3L1, PAN3, TCL1A, KRTAP19-4, AEBP2, FCRL3, KERA, PICALM, TRIM49B, IGSF11, KRT4, MOBP, DIO2, MACC1, DAB1, SLC6A6, TRIM42, CPA1, PTK2B, GABRR3, CLSTN2, UCN3, SLFN11, MYLK4, CCL11, OPCML, XPO1, PPP2R2A, ADTRP, SLC9A9, HECW1, KRCC1, SLC7A9, MAP2K6, GRIA1, PDGFRL, CD1C, ZNF213, CORIN, LOXL4, CCDC154, TBC1D2, HIPK4, ICOS, A2M, SPECC1, ZFP42, LMOD3, NMUR2, S100A6, EPHB1, DPYSL2, OR11H4, PDE4D, OR11G2, EXOSC4, TMEM204, DNER, KALRN, NSMF, NPAS2, TGFBR2, LRTM1, FCRL1, DNAJC11, TLE4, LCE2A, TMEM196, MAPK10, ATP11A, CLMP, DLEU7, GRB10, TENM4, TPSAB1, PNLDC1, ZNF730, TG, USP6NL, OR5I1, GAS7, F11R, ANK2, FAT4, SLC1A6, SCN4B, ERC2, KRT77, ATOH8, TYW5, TNS3, PAPPA2, PAPPA, PTPRN, PCDHB4, CTSG, PRKACB, GRXCR1, WDFY4, OR51B4, MYZAP, PKD1L1, MPPED2, SORCS3, ELMO1, CRX, KRTAP22-1, GSN, RGS6, ANKMY1, KRTAP19-1, OR4B1, KRABD1, SHANK2, GTPBP10, SULT2B1, RCBTB2, MACROD2, C1orf56, MYCN, ADCY10, PCDHB13, PRR23B, AKR1D1, TPSD1, UGT3A2, MS4A15, LDHAL6A, ZFAT, ADO, GRIK4, CYSLTR2, FCRL2, IL1R1, ESYT2, OSBPL7, ANKRD11, ST3GAL6, PCDHB15, COX6B2, AHRR, OR4C6, IL7R, CHODL, NT5M, DUSP15, PLXND1, CPAP, ATP2B4, STAU2, KPLCE, RIMBP2, KAZN, CPA4, AGPAT4, DTHD1, OR5AR1, PNKD, CCND2, BMP7, KRTAP20-2, CMC1, GRIN1, CROCC, CACNG3, PSD, C1QL4, CDRT15L2, SFTPA2, KRTAP13-4, LELP1, PTPRT, CNTN4, TCHH, GPR78, TRIM9, NRXN2, ZNF365, PSMB2, KRTAP19-8, ZNF160, TMEM132C, ZNF486, M1AP, AKR1B15, OR4K17, RGPD3, SLC22A31, GRM7, ECSIT, CSMD3, ANKRD55, VMO1, OR4X1, OXR1, CLEC2L, CLGN, NUP210L, FAM228B, UGT3A1, GTF2A1L, EFHD1, LRRC18, PNPLA7, PKN2, RUNDC3B, PGLYRP4, INTS1, SCOC, CPZ, KIDINS220, SLC47A1, SMCP, DLX4, SLC30A8, TFDP1, PSMG3, TALDO1, ODF1, PNOC, SOST, PTS, FAR2, SRPK2, ZSCAN10, PDZD2, SYTL3, PLAG1, SSTR5, CLEC5A, MRPL32, CREB3L2, FAIM2, KCNN3, OR5D16, KRTAP20-3, FAM228A, CD1E, ADAMTS18, MAP1LC3A, CTLA4, PLIN5, OR9A4, SLC18A2, PCDHB16, TULP1, TNP1, SRGN, ZNF777, PRSS37, COLEC11, NR4A3, TRAIP, CLDN14, LUM, PYHIN1, ROBO2, ANKRD13B, S100B, CLIC3, LSAMP, FYN, ASB5, ZNF300, GTF2IRD1, SPRR2D, FAT1, ZDHHC14, SPESP1, KRT1, TMCC1, CHST8, UNCX, IL1A, GPR12, KPRP, PSD2, PRDM7, CACNG5, BACE1, GTPBP3, LCE4A, ZNF14, SGCG, MZT1, RPTN, APCDD1, LRRTM3, ALX4, CC2D2A, FBXW8, NMI, JARID2, DLGAP1, KLF11, MYLK3, MMP2, PYGL, SPRR2E, MARCO, SLTM, APOA4, RAPGEF1, TRIM8, LNX1, CRMP1, TAS2R1, OLFM3, ADRA2A, TFAP2E, SLC28A1, ALDH3B1, FAM13C, KCNJ12, BDNF, PTN, ZIC5, HBG1, ASAH1, LCE6A, PHACTR1, RASGRP3, MEF2A, HRNR, CCL8, LCE2D, FAM194C, CCDC141, LBP, THSD7B, TPRX1, OR10AG1, GRIP2, NKX1-2, TMEM178B, CLDN17, RNASE3, FBXO2, LHX2, CITED4, ITIH5, EVA1A, KIF1B, OR8K5, SLC35B4, TPTE2, MECOM, NELL2, TRIM49, BEND6, GFRA4, GADD45A, OR4N5, HOXA3, EXOSC3, ENPP6, CD1B, GINS2, DHRS3, PRSS57, CDX2, SLC2A7, GBE1, PRB2, FLRT2, SLC9B2, LPP, STAT6, JPH4, PLGRKT, TUBA3C, KIT, VCAM1, PHACTR3, CCDC177, MYO1E, SPARC, IGF2BP3, UNKL, NUDT13, C7orf25, DST, VGF, LCE1A, ATXN7, LDB2, KIRREL3, WNT5B, MS4A4A, TMEM150B, GLRA1, ALPK2, TEKTL1, GPM6A, KCNN2, MXD3
